Paper: PMC8602765
Gene lists read by software from the paper's tables and supplementary files (Rummagene). Names were converted to human gene symbols, whatever the organism studied; row order is not kept.

Column: v1.xml-Table_1-Primers
Genes (7): IL6, MAPK8, CNR1, TRPV1, CNR2, GAPDH, TRPA1
